Source: Rummagene, which extracts columns of genes from supplementary tables. Genes are given as human symbols even where the study used another organism, and not in the table's order.

Genes (7): HSPA1A LITAF LDHA RPLP0 BCL2 HMOX1 MT-CO2
Column: mmc1.docx-0-Gene
Caption: Ct-values of housekeepoing gene RPLPO and TaqMan primers and probes designs

Paper: PMC8991981
